Paper: PMC8595480
Gene lists read by software from the paper's tables and supplementary files (Rummagene). Names were converted to human gene symbols, whatever the organism studied; row order is not kept.

Column: DataSheet1.docx-0-ABCC1
Caption: Click here for additional data file
Genes (43): ACO1, ACSF2, ACSL3, ACSL4, ACVR1B, AGPAT3, AIFM2, AKR1C1, AKR1C2, AKR1C3, ALB, ALOX12, ALOX12B, ALOX15, ALOX15B, ALOX5, ALOXE3, ANGPTL7, ANO6, ARRDC3, ASNS, ATF3, ATF4, ATG13, ATG16L1, ATG3, ATG4D, ATG5, ATG7, ATM, ATP5MC3, ATP6V1G2, AURKA, BACH1, BAP1, BECN1, BID, BMAL1, BNIP3, BRD4, CA9, CAPG, CARS1

Column: DataSheet1.docx-0-CARS1
Caption: Click here for additional data file
Genes (42): CAV1, CBS, CD44, CDKN1A, CDKN2A, CDO1, CEBPG, CHAC1, CHMP5, CHMP6, CISD1, CISD2, CS, CXCL2, CYBB, DDIT3, DDIT4, DNAJB6, DPP4, DRD4, DRD5, DUOX1, DUOX2, DUSP1, EGFR, EGLN2, EIF2AK4, EIF2S1, ELAVL1, EMC2, ENPP2, EPAS1, FADS2, FANCD2, FBXW7, FH, FLT3, FTH1, FTL, FTMT, G6PD, GABARAPL1

Column: DataSheet1.docx-0-GABARAPL2
Caption: Click here for additional data file
Genes (39): GABPB1, GCH1, GCLC, GDF15, GLS2, GOT1, GPT2, GPX2, GPX4, HAMP, HAVCR1, HBA1, HELLS, HERPUD1, HIC1, HIF1A, HILPDA, HMGB1, HMOX1, HNF4A, HRAS, HSD17B11, HSF1, HSPA5, HSPB1, IDH1, IFNG, IL33, IL6, IREB2, ISCU, JDP2, JUN, KEAP1, KLHL24, KRAS, LAMP2, LONP1, LPCAT3

Column: DataSheet1.docx-0-LPIN1
Caption: Click here for additional data file
Genes (35): LURAP1L, MAFG, MAP1LC3A, MAP3K5, MAPK1, MAPK14, MAPK3, MAPK8, MAPK9, MIOX, MT1G, MT3, MTDH, MTOR, MUC1, MYB, NCF2, NCOA4, NF2, NFE2L2, NFS1, NGB, NNMT, NOS2, NOX1, NOX3, NOX4, NOX5, NQO1, NRAS, OTUB1, OXSR1, PANX1, PCK2, PEBP1

Column: DataSheet1.docx-0-PGD
Caption: Click here for additional data file
Genes (43): PHKG2, PIK3CA, PLIN2, PLIN4, PML, PRDX1, PRDX6, PRKAA1, PRKAA2, PROM2, PSAT1, PTGS2, RB1, RELA, RGS4, RIPK1, RPL8, RRM2, SAT1, SCD, SCP2, SELENOS, SESN2, SETD1B, SIRT1, SLC1A4, SLC1A5, SLC2A1, SLC2A12, SLC2A14, SLC2A3, SLC2A6, SLC2A8, SLC38A1, SLC3A2, SLC40A1, SLC7A11, SLC7A5, SNX4, SOCS1, SP1, SQSTM1, SRC

Column: DataSheet1.docx-0-SRXN1
Caption: Click here for additional data file
Genes (42): ACACA, CARS1, CRYAB, FDFT1, GCLM, GSS, HMGCR, HSBP1, SQLE, STAT3, STEAP3, STMN1, TF, TFAP2C, TFR2, TFRC, TGFBR1, TLR4, TMBIM4, TNFAIP3, TP53, TP63, TRIB3, TSC22D3, TUBE1, TXNIP, TXNRD1, UBC, ULK1, ULK2, VDAC2, VEGFA, VLDLR, WIPI1, WIPI2, XBP1, YWHAE, YY1AP1, ZEB1, ZFP36, ZFP69B, ZNF419
